Paper: PMC6423081
Source: Rummagene, which extracts columns of genes from supplementary tables. Genes are given as human symbols even where the study used another organism, and not in the table's order.

Column: Table_5.XLSX-Sheet1-Supplementary_Table_S5_List_of_1495_ISGs_defined_in_this_study
Caption: CD4+ T cells, monocytes and MDMs, respectively (the total 1,495 ISGs are listed in **Supplementary Table S5**)  Click here for additional data file
Genes (1485): AAMDC, AASS, ABHD16A, ABHD16B, ABHD18, ABL2, ABRAXAS1, ABTB2, ACAP1, ACOT7, ACOT9, ACP2, ACSL1, ACSL3, ACTA2, ADAM19, ADAR, ADGRE1, ADGRE2, ADGRF3, ADM, ADPGK, ADPRH, ADPRM, ADPRS, AEN, AGBL2, AGPAT3, AGRN, AIDA, AIM2, AK2, AKAP5, AKAP7, AKIRIN2, ALDH1L2, ALG11, AMBRA1, AMER1, AMIGO2, AMOTL2, AMPH, ANGPT1, ANGPTL1, ANKFY1, ANKIB1, ANKMY2, ANKRD22, ANKRD29, ANKRD53, ANO5, ANXA2R, ANXA4, AP5B1, APCDD1L, APEX2, APLF, APOBEC3A, APOBEC3B, APOBEC3D, APOBEC3F, APOBEC3G, APOBEC3H, APOL1, APOL2, APOL3, APOL6, APOOL, AQP3, ARAP2, ARHGAP12, ARHGAP15, ARHGAP23, ARHGAP25, ARHGAP27, ARHGAP5, ARHGEF11, ARHGEF19, ARHGEF3, ARID4B, ARID5A, ARID5B, ARIH1, ARL13B, ARL15, ARL5B, ARL6IP6, ARMCX1, ARMCX2, ARNT2, ARSK, ASAH2B, ASCC3, ASCL2, ASPHD2, ATAD2B, ATF3, ATF5, ATF7, ATG12, ATG3, ATOX1, ATP10A, ATP13A1, ATP13A2, ATP8B2, ATXN7, ATXN7L1, AURKC, AUTS2, AXL, AZI2, B2M, B3GALT2, B4GALT4, B4GALT5, BACE2, BAK1, BANK1, BARD1, BATF, BATF2, BATF3, BAZ1A, BBS7, BBX, BCAR1, BCL2L13, BCL2L14, BCL3, BCL6, BDH2, BEND4, BIRC2, BIRC3, BLNK, BLOC1S3, BLTP1, BLTP3A, BLVRA, BLZF1, BMAL2, BMPR2, BNIP1, BOC, BPGM, BRCA2, BRIP1, BSCL2, BST2, BTG3, BTK, BTN2A2, BTN3A1, BTN3A3, C11orf96, C17orf67, C1GALT1, C1GALT1C1, C1R, C1S, C1orf216, C2, C21orf91, C3AR1, C3orf38, C3orf52, C4A, C4orf33, C5, C5orf15, C5orf22, C6orf62, C9orf85, CACNA1A, CACNA1I, CALCOCO2, CALD1, CALHM5, CALHM6, CAPN2, CARD16, CARD6, CARM1, CARS1, CASK, CASP1, CASP10, CASP3, CASP4, CASP5, CASP7, CASP8, CASZ1, CATSPERT, CAVIN1, CBARP, CBLL1, CBLN3, CBR1, CBX4, CCDC102A, CCDC107, CCDC112, CCDC186, CCDC32, CCDC71L, CCDC77, CCDC9, CCDC90B, CCL2, CCL3, CCL4L2, CCL5, CCL7, CCL8, CCNJ, CCNL1, CCNYL1, CCP110, CCR1, CCR3, CCR4, CCR5, CCR7, CCRL2, CCSER2, CD164, CD1D, CD200, CD226, CD274, CD2AP, CD38, CD40, CD47, CD48, CD69, CD72, CD80, CDC73, CDK18, CDKAL1, CDKL1, CDKN1A, CDKN2D, CEACAM1, CEMIP2, CERS6, CFAP54, CFB, CFH, CFLAR, CGAS, CGNL1, CGRRF1, CH25H, CHD1, CHI3L2, CHIC2, CHMP5, CHRM4, CHRNA1, CHRNA2, CHRNB1, CHST11, CHST12, CIB2, CIMAP1B, CISH, CKAP4, CKB, CLDN23, CLEC4D, CLIC1, CLIC4, CLIC5, CLNK, CMC2, CMKLR1, CMPK2, CMTR1, CNDP2, CNIH4, CNN3, CNOT4, CNP, CNTLN, COA1, COG5, COL9A2, COQ10B, COQ2, COXFA4L3, CPA5, CPEB2, CPEB3, CPNE7, CPT1B, CRACDL, CREB3, CRISPLD2, CRLF3, CRTAM, CRYBG2, CSF2RB, CSRNP1, CSRNP2, CTHRC1, CTNNBL1, CTSL, CTSO, CUL1, CWF19L2, CXCL10, CXCL11, CXCL12, CXCL9, CXorf38, CYB561, CYBC1, CYP19A1, CYP2J2, CYSTM1, CYTH1, CYTIP, DAAM2, DAPK2, DAPP1, DAXX, DBF4B, DCBLD1, DCP1A, DCTN4, DCUN1D3, DDHD1, DDIT4, DDO, DDX52, DDX59, DDX60, DDX60L, DECR1, DEDD, DEK, DENND1A, DENND1B, DENND2D, DENND3, DENND5A, DERL1, DESI1, DGKE, DHRSX, DHX58, DIP2B, DIPK1A, DIPK2A, DLL1, DMTF1, DMXL1, DNAAF1, DNAJA1, DNAJB4, DNAJB9, DNAJC1, DNAJC7, DNPEP, DOCK8, DRAM1, DRAP1, DROSHA, DSP, DTHD1, DTNBP1, DTX3L, DUSP5, DYNC1LI2, DYNLT1, DYSF, EAF2, EBAG9, EED, EGF, EGR2, EHBP1, EHD4, EIF2AK2, EIF4E3, ELF1, ELF4, ELK4, ELOVL3, EMC2, EML4, EMP1, ENDOD1, ENPP2, ENPP4, ENTPD5, ENTREP3, ENY2, EPOP, EPS8L1, EPSTI1, ERAP2, ERCC6L2, EREG, ERFE, ERICH1, ERO1A, ETV7, EXOC2, EXOC3L1, EXOC6, EXOSC9, EXT1, EXT2, FAM111A, FAM124A, FAM177A1, FAM20A, FAM241A, FAM53A, FAM8A1, FANCA, FANCL, FAR2, FAS, FASLG, FBXL12, FBXO2, FBXO34, FBXO39, FBXO6, FBXO7, FCGR1A, FCGR2B, FCGR3A, FCRLA, FFAR2, FGD2, FGL2, FICD, FKBP1B, FKBP5, FKRP, FLOT1, FLT3LG, FLT4, FMNL2, FMR1, FNIP2, FOXC1, FOXN2, FPR2, FRG1, FRMD3, FST, FUBP1, FXYD6, FYCO1, FYTTD1, GABPB1, GADD45B, GALNT3, GALNT4, GAREM1, GAREM2, GART, GATA6, GBP1, GBP2, GBP3, GBP4, GBP5, GBP7, GCA, GCH1, GCNT1, GCNT2, GCNT4, GDAP1, GFPT2, GGT5, GIMAP1, GIMAP2, GIMAP4, GIMAP5, GIMAP6, GIMAP7, GIMAP8, GK, GLT1D1, GLUL, GMPR, GNA13, GNB4, GNGT2, GOLGA6L10, GORAB, GORASP1, GP5, GPATCH2, GPBAR1, GPBP1, GPD2, GPKOW, GPM6B, GPR141, GPR161, GPR171, GPR180, GPR84, GPRIN1, GRAMD1B, GRAMD2B, GREM1, GRHL1, GRIN3A, GRIP2, GRIPAP1, GSDMD, GTF2B, GTF2E2, GTF2F1, GTF2H2C, GTPBP1, GTPBP2, GUCY1A1, GUCY1B1, GZMB, H2AC18, H2AC19, H2AC4, H2AC6, H2BC12, H2BC18, H2BC21, H3-3B, H3-5, H3C10, H4C2, HAPLN3, HAVCR2, HAX1, HCAR3, HCFC2, HCK, HDAC6, HDX, HEG1, HELB, HELZ2, HERC5, HERC6, HERPUD2, HES4, HESX1, HEXD, HID1, HIRA, HIVEP2, HK2, HLA-DOB, HLX, HMGCS1, HOMER1, HPS5, HPSE, HRH1, HS3ST3B1, HSD11B1, HSF5, HSH2D, HSPA13, HSPA1A, HSPA1B, HSPA2, HTRA4, HUS1, HYCC2, ICAM1, ICOS, IDNK, IDO1, IER2, IFI16, IFI27, IFI30, IFI35, IFI44, IFI44L, IFI6, IFIH1, IFIT1, IFIT1B, IFIT2, IFIT3, IFIT5, IFITM1, IFITM2, IFITM3, IFRD1, IFT74, IGF2BP3, IGFBP4, IGSF8, IKBKE, IL10RA, IL12RB1, IL15, IL15RA, IL18BP, IL18RAP, IL1R2, IL1RN, IL27, IL2RA, IL31RA, IL3RA, IL4I1, IL6, IL6ST, IL7, INTS12, INTS6L, INTS7, IPPK, IQSEC2, IRF1, IRF2, IRF4, IRF6, IRF7, IRF9, ISG15, ISG20, ISL2, ITGA10, ITGA2, ITGB7, ITIH4, ITPR3, ITPRIPL2, JADE2, JAK2, JAK3, JUP, KANSL1L, KARS1, KAT2B, KAT5, KCNMB1, KCNMB3, KCNS3, KCTD14, KDM1B, KDM2A, KDM6A, KIAA0040, KIAA1958, KIF5C, KLF6, KLHDC7B, KMO, KPNA5, KPNB1, KREMEN1, KYAT3, LAG3, LAIR1, LAIR2, LAMA1, LAMA3, LAMB1, LAMP3, LAP3, LARP7, LAX1, LCNL1, LCP2, LENG1, LGALS3BP, LGALS9, LGALS9C, LIFR, LILRA5, LILRB1, LILRB2, LILRB3, LILRB4, LIMK2, LMCD1, LMNB1, LMO2, LMTK2, LNPEP, LPCAT2, LPIN2, LRRC3, LRRC34, LRRCC1, LRRFIP2, LRRN2, LSM1, LSS, LTBP1, LY6E, LY96, LYN, LYPD5, LYSMD2, MAD2L1BP, MAFF, MAGOHB, MAIP1, MAK, MAL, MAML2, MAP1B, MAP3K6, MAP3K7CL, MAP4, MARCHF1, MARCKS, MASTL, MAX, MBD5, MBIP, MCL1, MCOLN2, MCTP2, MCUB, MDK, MECOM, MED10, MED13L, MED17, MED19, MED25, MED6, MEFV, MFN1, MIA3, MICA, MICB, MID2, MIER1, MIIP, MIPOL1, MKRN2OS, MLKL, MLLT6, MMP25, MNDA, MOB1A, MOB3C, MOCOS, MORC3, MOV10, MOXD1, MPZL2, MR1, MRPL1, MRPL17, MRPL27, MRPL40, MRPL44, MRPS18A, MRPS18C, MS4A4A, MSL3, MSR1, MT1E, MT1M, MT1X, MT2A, MTG1, MTHFD2, MUC1, MVB12B, MVP, MX1, MX2, MYD88, MYL12A, MYLIP, MYO10, MYO1G, MYOF, N4BP1, N4BP2L1, NADK, NAGK, NAMPT, NANOS1, NAPA, NBN, NBPF26, NCAM2, NCF1, NCOA1, NCOA2, NCOA7, NECAP2, NECTIN2, NECTIN3, NEDD1, NEK3, NEK8, NEMP2, NEXN, NFE2L3, NFIL3, NFIX, NFKB1, NFKB2, NHLRC3, NHSL3, NIBAN1, NIPSNAP3A, NKAPD1, NKAPL, NKD1, NKIRAS2, NLRC5, NME7, NMI, NOD1, NOD2, NODAL, NOL8, NOLC1, NPC1, NR3C1, NRBP1, NRIP1, NRN1, NRSN2, NSRP1, NSUN3, NSUN6, NT5C2, NT5C3A, NTNG2, NUB1, NUDCD1, NUDT11, NUP160, NUP205, NUP62, NUPR1, NXPH3, NXT2, OAS1, OAS2, OAS3, OASL, ODF2L, ODR4, OGFR, OPTN, ORAI2, ORC6, OSBPL10, OSBPL1A, OSBPL5, OSBPL6, OSMR, OTOF, P2RX7, P2RY14, P2RY6, PABIR3, PACRGL, PAG1, PALM2AKAP2, PALS1, PANK2, PANX1, PAPOLG, PARD3, PARP10, PARP11, PARP12, PARP14, PARP15, PARP9, PATL1, PAX5, PCGF5, PCNX1, PDCD1, PDCD10, PDCD1LG2, PDE4B, PDE7A, PDGFRL, PERM1, PEX3, PFKFB3, PFKP, PGAM1, PGAP1, PHACTR2, PHACTR4, PHF11, PHTF2, PI4K2B, PIGB, PIK3AP1, PIWIL4, PKN2, PLA2G4A, PLAA, PLAAT2, PLAAT3, PLAAT4, PLAC8, PLAGL1, PLCB1, PLCB4, PLEKHA4, PLEKHH1, PLEKHH2, PLEKHN1, PLEKHO1, PLGRKT, PLN, PLPP1, PLS1, PLSCR1, PLSCR4, PMAIP1, PML, PNPT1, PNRC2, POGLUT3, POLA2, POLK, POLR2M, POLR3D, POMP, POPDC1, PPA1, PPIC, PPM1J, PPM1K, PPP1R10, PPP1R16B, PPP1R3B, PPP2R2A, PPP3CC, PRDM11, PRELID1, PRF1, PRICKLE1, PRKAB1, PRKAG2, PRKCE, PRKD2, PRKRIP1, PRLR, PROCR, PRPF3, PRR16, PRRG4, PRRT2, PSMA2, PSMA3, PSMA4, PSMA5, PSMA6, PSMB10, PSMB2, PSMB8, PSMB9, PSMD12, PSME1, PSME2, PSMF1, PSTPIP2, PTGER2, PTK2B, PTPN2, PTPRU, PYHIN1, R3HCC1L, RAB12, RAB13, RAB20, RAB24, RAB29, RAB2B, RAB35, RAB38, RAB39A, RAB3GAP1, RAB43, RAB8A, RAB8B, RAB9A, RABAC1, RABGAP1L, RABGGTA, RAD9A, RAP2C, RAPGEF2, RASGEF1B, RASGRF1, RASGRP1, RASGRP3, RBBP6, RBCK1, RBM22, RBM34, RBM43, RBM7, RBMS2, RBMXL1, RBX1, RCAN2, REC8, RELA, RELB, RET, REXO1, RFTN1, RGL1, RGS1, RGS16, RGS3, RHBDD1, RHBDF2, RHEBL1, RHOH, RHPN1, RIC1, RICTOR, RIGI, RIMKLB, RIN1, RIN2, RIPK1, RIPK2, RIPK3, RIPOR2, RIPOR3, RMC1, RMI2, RND3, RNF114, RNF122, RNF138, RNF144A, RNF144B, RNF149, RNF19A, RNF19B, RNF2, RNF213, RNF217, RNF24, RNF31, RNF43, RPS6KC1, RRAGC, RRBP1, RSAD2, RSBN1L, RTCB, RTP4, RUBCN, RUFY3, RUFY4, RUMY1, RUMY2, RUMY4, RUSC1, SAMD4A, SAMD8, SAMD9, SAMD9L, SAMSN1, SASH1, SAT1, SAV1, SBF2, SBK1, SBNO2, SCAPER, SCARB2, SCFD2, SCIMP, SCLT1, SCML2, SCO2, SCRN1, SCUBE2, SCUBE3, SCYL3, SDK2, SDS, SEC24D, SECISBP2, SECTM1, SELENOI, SELENOK, SELENOO, SELENOS, SELL, SEMA4A, SEMA4D, SEMA4F, SENP7, SERPINB1, SERPINB9, SERPING1, SERPINI1, SETX, SFI1, SFMBT1, SFT2D2, SGF29, SGIP1, SGMS1, SGTB, SH2B2, SH3GLB1, SHC1, SHFL, SHISA5, SHOC2, SHOX2, SIAH2, SIDT2, SIGLEC1, SIK3, SIPA1L2, SLAMF1, SLAMF7, SLAMF8, SLC12A8, SLC14A1, SLC14A2, SLC15A4, SLC1A3, SLC22A4, SLC25A28, SLC27A3, SLC2A12, SLC2A6, SLC30A1, SLC30A4, SLC31A2, SLC35A4, SLC35D2, SLC37A1, SLC37A3, SLC38A5, SLC41A2, SLC4A4, SLC6A9, SLC71A2, SLC7A5, SLC8A1, SLCO3A1, SLCO4A1, SLCO5A1, SLFN12, SLFN12L, SLFN5, SLX4, SMAD3, SMAD4, SMARCA5, SMCHD1, SMG7, SMTNL1, SMU1, SMYD2, SNAPIN, SNIP1, SNRNP35, SNX10, SNX14, SNX20, SOAT1, SOCS1, SOCS2, SOD2, SOS1, SP100, SP110, SP140, SP140L, SP2, SP4, SPAG1, SPAG6, SPATA13, SPATS2, SPATS2L, SPCS3, SPHK1, SPPL2A, SPRYD4, SPSB1, SPTBN5, SPTLC2, SRD5A1, SRGAP2, SRGAP2B, SRGAP2C, SRP54, SRSF4, SSB, SSTR2, ST3GAL5, ST6GALNAC1, ST7L, STAC3, STAG3, STAMBPL1, STAP1, STAP2, STARD4, STARD5, STAT1, STAT2, STAT3, STAT4, STBD1, STEAP1B, STIMATE, STK17A, STK17B, STK24, STK3, STOM, STOML1, STX11, STX17, SUPT4H1, SVBP, SWT1, SYNPO, SYNPO2, SYT17, SYTL3, TAB3, TAF1A, TAF1B, TAFA2, TAGAP, TAGLN, TANK, TAP1, TAP2, TAPBP, TASL, TASOR2, TATDN3, TBC1D19, TBC1D31, TBK1, TBPL1, TBX15, TBX19, TCEANC, TCF4, TCF7L2, TDRD7, TEC, TESK1, TESPA1, TET2, TEX30, TFEC, TFG, TFRC, TGFB1, TGM1, TGS1, THAP3, THEMIS2, THG1L, THSD4, THTPA, TIA1, TIAM2, TICAM1, TICAM2, TIFA, TIGIT, TIMD4, TIMM23B, TINF2, TIPIN, TJP1, TJP2, TLE4, TLK2, TLNRD1, TLR3, TLR7, TMBIM1, TMEM106A, TMEM123, TMEM126B, TMEM131, TMEM131L, TMEM140, TMEM170A, TMEM171, TMEM179B, TMEM185B, TMEM217, TMEM219, TMEM229B, TMEM255A, TMEM263, TMEM268, TMEM50A, TMEM54, TMEM60, TMEM62, TMEM63A, TMPRSS13, TMX1, TNF, TNFAIP3, TNFAIP6, TNFRSF10A, TNFSF10, TNFSF13B, TNFSF18, TNIP3, TNK2, TNKS2, TOP1, TOP3A, TOR1B, TOR3A, TRADD, TRAF2, TRAF3IP2, TRAF6, TRAFD1, TRANK1, TRIB2, TRIM14, TRIM21, TRIM22, TRIM25, TRIM26, TRIM38, TRIM5, TRIM56, TRIM6, TRIM69, TRIP4, TRMT1L, TRPC4AP, TSLIG3B, TSPAN33, TTC21A, TTC23, TTC38, TTC39A, TTC39B, TTC9, TTC9C, TTLL7, TUBA8, TUBE1, TUFT1, TWF1, TXN, TXNDC11, TXNL4B, TYMP, UBA6, UBA7, UBE2D1, UBE2D3, UBE2F, UBE2L6, UBE2S, UBE2Z, UBFD1, UBP1, UBXN2A, UNC93B1, UPP1, USP10, USP11, USP15, USP18, USP25, USP28, USP33, USP42, USP6NL, USPL1, UTP6, UVRAG, VAMP5, VASN, VCAM1, VCPIP1, VDR, VPS29, VPS33B, VPS9D1, VRK2, VSIG10L, VTI1A, WARS1, WASHC2A, WASHC4, WASL, WDFY1, WDR44, WHAMM, WNT16, WSB1, XAF1, XIAP, XPO6, XRCC4, XRN1, YEATS2, YJU2, YME1L1, ZBED1, ZBED2, ZBP1, ZBTB42, ZBTB43, ZC3H12A, ZC3H12D, ZC3H3, ZC3HAV1, ZCCHC10, ZCCHC2, ZDHHC9, ZEB1, ZFAND2A, ZFP36, ZFPM2, ZHX1, ZMYM4, ZMYND15, ZNF101, ZNF107, ZNF200, ZNF207, ZNF22, ZNF224, ZNF273, ZNF277, ZNF296, ZNF350, ZNF365, ZNF394, ZNF484, ZNF496, ZNF613, ZNF618, ZNF619, ZNF684, ZNF75A, ZNF841, ZNF860, ZNFX1, ZNG1A, ZNG1B, ZNG1E, ZNG1F, ZNRF2, ZRSR2, ZSCAN16, ZYG11A

Column: Table_6.XLSX-Sheet1-Supplementary_Table_S6_List_of_1636_DEGs_by_HIV-1_infection
Caption: CD4+ T cells (the 826 upregulated DEGs and 810 downregulated DEGs are listed in **Supplementary Table S6**)  Click here for additional data file
Genes (1623): A4GALT, ABCA3, ABCB1, ABCB7, ABCC4, ABCC5, ABCD2, ABHD1, ABRAXAS1, ABTB2, ACACB, ACAD8, ACADSB, ACER1, ACKR3, ACOT7, ACOT9, ACP6, ACSL6, ACSM3, ACTR1B, ACTR5, ACVR1C, ACVR2B, ADA2, ADAM23, ADAR, ADAT2, ADHFE1, ADNP, ADORA2A, ADPRM, ADRA2B, ADRM1, AFAP1, AFG2B, AGA, AGBL5, AGL, AGRN, AGTRAP, AHR, AIM2, AIMP2, AK9, AKAP10, AKAP11, AKAP6, AKR1C3, AKR1E2, AKT3, ALDH3A2, ALDH5A1, ALG6, ALKBH8, ALMS1, ALOX12B, ALYREF, AMIGO1, AMT, ANAPC10, ANKH, ANKRD33B, ANKS6, ANLN, ANO10, ANP32E, ANXA2, ANXA3, ANXA4, ANXA9, AP1S3, AP5Z1, APBA2, APBB1, APBB2, APEX1, APOBEC3B, APOBEC3G, APOL1, APOL2, APOO, APPL2, AQP11, ARB2A, ARFGEF1, ARHGAP32, ARHGAP33, ARHGAP5, ARHGDIA, ARHGEF6, ARL11, ARL14EP, ARMC2, ARPC5L, ARRB1, ARRDC3, ARRDC5, ARSB, ASB13, ASF1B, ASNS, ASPDH, ASTL, ATAD2, ATAD3A, ATF1, ATF3, ATOX1, ATP11B, ATP1B3, ATP8B1, ATP8B2, ATP8B4, ATXN10, AUNIP, AUP1, AURKA, AURKB, AVL9, AZIN2, B3GLCT, B4GALT5, BAG1, BAK1, BASP1, BAX, BBS2, BBS9, BCAT1, BCL2L11, BCL2L14, BCL3, BCL9, BEST4, BHLHE40, BHLHE41, BICRAL, BIN1, BIRC5, BLOC1S5, BLVRA, BMAL2, BMP8A, BNIP3, BOLA3, BRCA2, BRD2, BRWD1, BST2, BTG3, BUB1, BUB1B, C11orf24, C16orf96, C17orf58, C1QL3, C1orf162, C1orf21, CACNA1A, CACNA1I, CACNA2D4, CALML4, CALR, CAMK1D, CAMK4, CAMKK1, CAMSAP2, CAPN7, CARNS1, CASD1, CASP7, CASP8, CAT, CBL, CBX7, CCDC121, CCDC146, CCDC150, CCDC186, CCDC50, CCDC86, CCL3, CCL4, CCL4L2, CCNA1, CCNA2, CCNB1, CCNB2, CCNE1, CCNF, CCNO, CCNYL1, CCR4, CCRL2, CCSER1, CD164, CD1C, CD200R1, CD22, CD300A, CD300C, CD33, CD38, CD46, CD69, CD70, CD74, CD79A, CD86, CDC14A, CDC20, CDC25A, CDC25C, CDC45, CDC6, CDCA2, CDCA3, CDCA4, CDCA5, CDCA7, CDCA8, CDH24, CDHR2, CDHR3, CDIP1, CDK1, CDK14, CDK2, CDK2AP1, CDK2AP2, CDKN1A, CDKN2A, CDKN2C, CDT1, CDYL2, CEBPE, CEMIP, CENPA, CENPE, CENPH, CENPI, CENPM, CENPN, CENPO, CENPU, CEP15, CEP170B, CEP290, CEP55, CEP68, CERK, CERKL, CFAP36, CFAP92, CFAP97, CFH, CHAF1A, CHDH, CHEK1, CHIC1, CHMP5, CHMP7, CHPT1, CHST12, CHST2, CHST7, CILK1, CIMAP1B, CIP2A, CIT, CKAP2L, CKAP4, CKS1B, CKS2, CLDN7, CLEC17A, CLMB, CLSPN, CLUH, CLYBL, CMAS, CMPK1, CMPK2, CMTM1, CMTM3, CMTR1, CNIH3, CNKSR3, CNP, COCH, COG5, COG8, COL11A2, COL5A1, COL6A2, COL7A1, COLGALT2, CORO2A, COX17, COX18, COX8A, CPNE2, CPVL, CR2, CRACR2B, CRBN, CREBL2, CREBZF, CRELD2, CREM, CRIP2, CRYL1, CSF1, CSGALNACT1, CSRNP1, CST3, CTNNAL1, CUL4B, CUL7, CUX1, CXCL10, CXCL13, CXCL8, CXCL9, CXCR1, CYB561D1, CYP2J2, CYP2R1, CYP2U1, CYP3A5, CYP4V2, CYS1, CYSTM1, CYTH4, DALRD3, DAPP1, DBF4B, DBI, DBP, DCAF16, DCHS1, DCTPP1, DDHD1, DDHD2, DDIAS, DDIT3, DDX21, DDX60, DDX60L, DENND1B, DENND4A, DENND4C, DEPDC1, DEPDC1B, DEPTOR, DGKA, DHCR24, DHFR, DHRS7, DHX58, DIAPH3, DICER1, DIP2B, DISC1, DNAAF8, DNAH10, DNAH8, DNAI3, DNAJA1, DNAJB11, DNAJC15, DNAJC16, DNAJC24, DNAJC25, DNAJC9, DOC2A, DOCK1, DOCK11, DOCK5, DOT1L, DPEP2, DPH5, DPP3, DPY19L1, DPY19L2, DPYD, DRAP1, DRC12, DRC2, DSC1, DSCC1, DTX3L, DUOX1, DUSP10, DUSP2, DUSP4, DUSP5, DYNC1LI2, DYNC2I2, DYNLL1, DYNLL2, DYNLT3, DYRK2, E2F1, E2F2, E2F3, E2F7, E2F8, EAF2, ECT2, EDA2R, EDEM3, EEIG1, EFCAB11, EFHC1, EFHD2, EGR1, EGR2, EIF2A, EIF2AK2, EIF2D, EIF2S3, EIF3L, EIF4A3, EIF4B, EIF4EBP3, ELP2, EME2, ENDOD1, ENOSF1, EPG5, EPHA1, EPHX2, EPM2A, EPPK1, EPSTI1, ERAL1, ERCC8, ERMP1, ERP27, ERRFI1, ESCO2, ESPL1, ETAA1, ETF1, ETV5, ETV7, EVA1C, EVI2B, EXO1, EXOC6B, EXOSC6, EXOSC9, EXPH5, EYS, EZH2, FABP5, FAM111B, FAM117B, FAM153A, FAM171A2, FAM184B, FAM216A, FAM53C, FAM86B1, FANCF, FANCL, FAR2, FARSB, FASTKD2, FBXL4, FBXL5, FBXO15, FBXO25, FBXO3, FBXO43, FBXO6, FBXO9, FCGR2A, FCGR3A, FCRLA, FDXR, FEN1, FGD3, FGF9, FGFBP2, FGFR4, FHL1, FIRRM, FLI1, FOSB, FOSL1, FOXM1, FRA10AC1, FRMD3, FSBP, FSD1L, FTH1, FTO, FZD5, G0S2, G6PD, GAB2, GADD45A, GALNT12, GAPDH, GARIN1A, GAS2, GAS6, GBP1, GBP2, GBP3, GBP4, GBP5, GCAT, GCH1, GCNT1, GCNT2, GCNT4, GCSAM, GEM, GEN1, GFOD1, GGPS1, GIMAP1, GIMAP2, GIMAP8, GINS1, GINS2, GINS3, GIPR, GLA, GLRX2, GLUD1, GMNN, GNG5, GNLY, GOLGA7B, GOLGA8N, GOLIM4, GPA33, GPC3, GPD1L, GPLD1, GPR65, GPR84, GPRASP1, GPRASP2, GRAMD1B, GRAP, GRB10, GRHL1, GRIN3A, GTPBP1, GTPBP2, GTSE1, GTSF1, GUCY1B1, GUK1, GZMB, GZMH, H2AX, H2AZ1, H2BC9, HADHB, HAPLN3, HAUS8, HCFC1, HDAC9, HDX, HEATR1, HEATR4, HECTD1, HECW2, HELZ2, HEMGN, HEMK2, HERC1, HERC5, HERC6, HERPUD1, HES4, HEXIM1, HEY1, HFE, HGSNAT, HHEX, HIBADH, HIPK3, HJURP, HK3, HLCS, HMGB3, HMGN4, HMMR, HMOX1, HMSD, HNRNPC, HOOK1, HOXA1, HPD, HPGDS, HSCB, HSD17B14, HSD17B8, HSF2, HSF2BP, HSH2D, HSPA12B, HSPA1A, HSPA2, HSPBAP1, HSPE1, HSPH1, HYOU1, IARS2, IBTK, ID3, IDH2, IDI1, IDO1, IER5, IFI16, IFI27, IFI30, IFI35, IFI44, IFI44L, IFI6, IFIH1, IFIT1, IFIT2, IFIT3, IFIT5, IFITM1, IFITM3, IFNG, IFNLR1, IFT122, IFT52, IGF1R, IGF2R, IGFBP4, IGIP, IL12RB2, IL13, IL13RA1, IL15RA, IL16, IL17RA, IL17RE, IL1B, IL1RN, IL21R, IL24, IL3RA, IL6, IL7R, INCA1, INHBA, INPP1, INSIG2, INTS10, IQGAP3, IQSEC1, IQSEC3, IRAK4, IRF1, IRF4, IRF5, IRF7, IRF9, IRGQ, ISG15, ISG20, ITGA6, ITGAX, ITGB1, ITIH3, ITK, ITPRIPL2, JADE1, JADE3, JAG1, JAK1, JAK2, JAKMIP3, JAML, JPT1, KANK3, KANSL1, KANSL1L, KCNH4, KCNK5, KCNMB4, KCNQ1, KDM3A, KEAP1, KIAA0825, KIF11, KIF14, KIF15, KIF18A, KIF18B, KIF23, KIF26B, KIF2C, KIF4A, KIFC1, KIT, KIZ, KLF10, KLHDC1, KLHDC2, KLHL24, KLHL32, KLHL9, KLRB1, KLRG1, KMO, KMT5B, KNL1, KPNA2, KPNA5, KRABD2, KRT73, KYAT3, LAG3, LAMP3, LAP3, LARS1, LAT2, LDHB, LDHD, LDLR, LDLRAP1, LETM1, LETMD1, LFNG, LGALS1, LGALS3, LGALS3BP, LGALS9, LIAT1, LIF, LILRB1, LINGO4, LIPT1, LIX1L, LMNA, LMNB1, LMNB2, LONP2, LPAR3, LPCAT1, LRIG3, LRP6, LRPPRC, LRRC59, LRRC8D, LRWD1, LTA, LTBP2, LY6E, LY86, LY9, LYN, LYRM7, LZTS3, MACIR, MAD2L1, MAFB, MAFF, MAFG, MAIP1, MAMDC4, MAN1A1, MANBA, MANF, MAOB, MAP3K1, MAP3K20, MAP3K8, MARCHF9, MARCKS, MASTL, MATN2, MATR3, MBNL2, MBTD1, MCCC2, MCL1, MCM10, MCM2, MCM4, MCM6, MDM2, MED23, MED25, MEI1, MELK, METAP1, METAP1D, MFNG, MFSD2A, MGAT3, MGAT4A, MGME1, MICAL3, MICALL2, MICB, MICU3, MIDN, MIEF2, MIGA1, MIIP, MIMS2, MINDY1, MIOS, MIPEP, MITF, MKI67, MMGT1, MND1, MOCS1, MORN4, MPHOSPH6, MPP7, MPST, MPV17L2, MRPL12, MRPL13, MRPL27, MRPL45, MRPS27, MSANTD2, MSANTD3, MSC, MSL2, MT1E, MT2A, MTERF4, MTFR2, MTHFD2, MTMR1, MTPAP, MX1, MX2, MXD1, MYBL2, MYD88, MYH15, MYO1E, MYO3A, MYO9A, N4BP1, NABP1, NABP2, NADK, NADK2, NAE1, NAGLU, NAGPA, NAMPT, NAP1L2, NAP1L3, NAP1L5, NAPA, NAPEPLD, NAV1, NBAS, NBPF11, NBPF15, NBPF3, NCAPG, NCAPG2, NCAPH, NCEH1, NCF4, NDC80, NDRG2, NEFL, NEK2, NEK9, NELL2, NEMP2, NETO2, NEU1, NEXN, NFATC3, NFIA, NFIL3, NFKBIB, NFKBID, NIPBL, NIPSNAP1, NIPSNAP2, NIPSNAP3B, NLRP1, NLRP6, NME6, NMI, NMRK1, NODAL, NOG, NOP14, NOP16, NPHP3, NPIPB15, NPR2, NQO2, NR1D2, NR4A1, NR4A2, NR4A3, NR5A2, NSD2, NSMAF, NT5C3A, NT5DC2, NTPCR, NUB1, NUBPL, NUDT1, NUF2, NUP43, NUSAP1, NXN, NXPE3, OAS1, OAS2, OAS3, OASL, OAZ3, OIP5, OLIG3, OR2A7, OR52N4, ORAI2, ORC1, OSBPL10, OSGEPL1, OXNAD1, P3H4, PABPC1L, PABPC4, PACRGL, PAF1, PALS1, PAQR8, PARD3B, PARP10, PARP12, PARP14, PARP3, PARP9, PATL2, PAX5, PBK, PCMTD1, PCMTD2, PCNA, PCNX1, PCNX3, PCYOX1, PDCD4, PDE3B, PDE4DIP, PDE6B, PDE7A, PDIA4, PDZD2, PEA15, PEAK3, PERP, PEX1, PFDN2, PFKFB3, PFKP, PFN2, PGAM5, PGAP1, PHF11, PHF3, PHKA2, PHLDA3, PHPT1, PI4K2A, PI4K2B, PIDD1, PIF1, PIK3AP1, PIK3CA, PILRB, PIM1, PIMREG, PIP4P2, PIR, PJA2, PKIA, PKM, PKMYT1, PKP2, PLA2G2C, PLAC9, PLAGL1, PLAU, PLB1, PLCB1, PLCD1, PLCG2, PLD1, PLEC, PLEK, PLEKHA1, PLEKHG1, PLEKHG4, PLEKHH2, PLK1, PLK4, PLOD1, PLS3, PLSCR1, PLXDC1, PLXNB1, PMAIP1, PML, PMP22, PMPCB, PNMA1, PNPT1, POC1A, POGLUT1, POLI, POLQ, POLR2L, POLR3B, POMP, POU2AF1, POU5F1B, POU6F1, PPCS, PPIE, PPIF, PPIL1, PPP3CB, PPP4R3B, PPP4R4, PPWD1, PRDX1, PRDX4, PREPL, PRICKLE1, PRKACB, PRKCA, PRKCH, PRKDC, PRMT2, PROB1, PRRG4, PRRT1, PRRT2, PSMA4, PSMB2, PSMB3, PSMB9, PSME2, PSPC1, PSPH, PSRC1, PSTK, PSTPIP2, PTGS2, PTPA, PTPN14, PTPRF, PTPRS, PTTG1, PYCARD, QTGAL, RAB11FIP1, RAB11FIP2, RAB25, RAB30, RAB31, RAB3GAP1, RABL2B, RAD51, RAD51AP1, RAD54B, RAD54L, RAI14, RANBP1, RAPGEF2, RASA1, RASA3, RASGEF1B, RASGRF2, RASGRP2, RASGRP3, RASSF2, RASSF3, RBBP8, RBL2, RBM42, RCAN3, RCSD1, RDH10, REC8, RECK, RECQL4, REEP6, RELT, REST, RFC2, RFFL, RGS1, RGS16, RGS3, RHBDD3, RHOB, RIGI, RILPL2, RIMS3, RIPOR2, RLN1, RMI2, RMP64, RNASEH2C, RNF125, RNF144B, RNF146, RNF19B, RNF227, ROR2, RORC, RPA3, RPGR, RPH3AL, RPL22, RPS27L, RPUSD4, RRAS2, RRBP1, RRM1, RRM2, RSAD2, RSL1D1, RTL10, RTP4, RUBCN, RWDD2A, S100Z, SACK1D, SACM1L, SAMD3, SAMD4A, SAMD9, SAMD9L, SAP30, SAR1B, SAT1, SBF2, SCLT1, SCN3B, SCN8A, SCNN1D, SCO2, SDC4, SDE2, SDF2L1, SECISBP2, SECTM1, SEL1L3, SELENOK, SELENOM, SEMA4C, SEMA7A, SENP7, SERPINE1, SERPINE2, SERTAD1, SETBP1, SETD6, SF3B1, SF3B4, SFT2D2, SGO2, SHC4, SHCBP1, SHFL, SHPRH, SHROOM1, SIAH2, SIGLEC14, SIM2, SIPA1L2, SIRT4, SKA1, SKA3, SKAP1, SLC12A8, SLC14A1, SLC16A1, SLC16A14, SLC16A7, SLC17A5, SLC18A2, SLC25A22, SLC25A33, SLC27A1, SLC27A2, SLC2A1, SLC2A11, SLC31A1, SLC35E4, SLC39A10, SLC41A3, SLC44A2, SLC45A3, SLC4A2, SLC5A6, SLC60A1, SLC6A16, SLC7A8, SLIRP, SMAD1, SMAD4, SMAD5, SMIM13, SMPDL3A, SMTN, SMTNL1, SNRK, SNRNP25, SNRNP48, SNRPD1, SNRPN, SOAT2, SOBP, SOCS1, SOCS3, SOD1, SORL1, SOX4, SOX5, SP100, SP110, SP140, SPAG5, SPAG8, SPATA31H1, SPATA32, SPATS2L, SPC24, SPC25, SPDYE1, SPDYE6, SPEF2, SPEG, SPG21, SPICE1, SPIN3, SPINDOC, SPNS2, SPPL2A, SPRY4, SRA1, SRGAP2, SRGAP2B, SRGAP2C, SRM, SS18L1, SSX2IP, STARD3NL, STAT1, STAT2, STEAP1B, STIL, STIP1, STK16, STK26, STMN1, STMN3, STOM, STRIP2, STX11, STXBP1, STXBP5, SUCLG2, SUMF1, SYNPO, SYNRG, SYTL3, TAF1, TAF7, TAFA1, TANGO6, TAOK1, TAP1, TAP2, TARDBP, TAS2R19, TASOR, TBC1D4, TBC1D8B, TBX21, TBX6, TC2N, TCF19, TCFL5, TCIRG1, TCP11L2, TDRD3, TDRD7, TEKTIP1, TENM1, TENM4, TESC, TFDP1, TFRC, TGDS, TGFBI, TGFBR2, THAP12, THBS3, THEM4, THEM5, THEMIS2, THNSL1, TIAM1, TICRR, TIGAR, TIGD2, TIMELESS, TIMM10, TIPE2, TIPIN, TK1, TLE3, TLNRD1, TLR7, TM6SF1, TMC6, TMC8, TMCC2, TMEM106B, TMEM116, TMEM117, TMEM163, TMEM168, TMEM18, TMEM186, TMEM201, TMEM225B, TMEM245, TMEM254, TMEM267, TMEM273, TMEM42, TMEM62, TMEM67, TMEM71, TMEM9, TMIE, TMT1A, TNC, TNF, TNFRSF10D, TNFRSF1A, TNFRSF8, TNFRSF9, TNFSF13B, TNFSF15, TNFSF9, TNIP2, TNK1, TNK2, TNKS, TNNT3, TNR, TOMM20, TONSL, TOP1, TOR4A, TOX, TOX2, TPI1, TPP1, TPRG1L, TPRN, TPX2, TRABD2A, TRAF2, TRAF3IP2, TRAF3IP3, TRAF4, TRAF5, TRAFD1, TRAIP, TRAPPC11, TRIAP1, TRIM2, TRIM22, TRIM23, TRIM25, TRIM26, TRIM38, TRIM4, TRIM52, TRIM69, TRIM7, TRIO, TRIP13, TRMT2B, TROAP, TSEN2, TSEN54, TSPAN13, TSPAN15, TSTD1, TTC14, TTC16, TTC28, TTC3, TTC39B, TTC5, TTK, TUBA1C, TUBA4A, TUBB, TUBB4B, TUBB6, TUBE1, TUBG1, TXLNB, TXN, TXNDC5, TXNRD3, TYMP, TYMS, TYW1, UBALD2, UBB, UBE2A, UBE2C, UBE2J1, UBE2L6, UBE2S, UBE2T, UBL3, UCK2, UFSP1, UGGT2, UHRF1, ULBP2, ULK4, URI1, USP18, USP24, USP34, USP4, USP40, USP44, USP54, UTP11, UXT, VAMP3, VAT1L, VIM, VIPR1, VPS11, VPS13C, VPS28, VPS35L, VPS41, VSIG2, VSIR, VWA8, VWCE, WARS1, WDFY1, WDPCP, WDR11, WDR19, WDR27, WDR35, WDR5B, WDR62, WEE1, WHAMM, WNT7A, WRAP53, WWP1, XAF1, XCL1, XRN1, YBX3, YRDC, ZBED2, ZBED4, ZBED6, ZBTB14, ZBTB32, ZBTB41, ZC3H12C, ZC3H6, ZCCHC14, ZCCHC2, ZEB2, ZFAND1, ZFP2, ZFP28, ZFP3, ZFP30, ZFP62, ZFP69B, ZFP90, ZMAT1, ZMAT3, ZMIZ2, ZMYM2, ZNF10, ZNF134, ZNF135, ZNF136, ZNF14, ZNF141, ZNF146, ZNF148, ZNF160, ZNF189, ZNF19, ZNF211, ZNF217, ZNF227, ZNF239, ZNF248, ZNF25, ZNF264, ZNF267, ZNF268, ZNF277, ZNF30, ZNF302, ZNF304, ZNF32, ZNF329, ZNF333, ZNF334, ZNF33A, ZNF33B, ZNF345, ZNF347, ZNF350, ZNF354C, ZNF362, ZNF383, ZNF395, ZNF397, ZNF416, ZNF426, ZNF43, ZNF431, ZNF432, ZNF439, ZNF440, ZNF445, ZNF470, ZNF486, ZNF487, ZNF491, ZNF493, ZNF503, ZNF512, ZNF546, ZNF548, ZNF555, ZNF559, ZNF561, ZNF566, ZNF571, ZNF573, ZNF586, ZNF589, ZNF596, ZNF599, ZNF607, ZNF609, ZNF610, ZNF615, ZNF616, ZNF623, ZNF624, ZNF626, ZNF627, ZNF641, ZNF649, ZNF652, ZNF671, ZNF675, ZNF677, ZNF680, ZNF682, ZNF713, ZNF721, ZNF75D, ZNF766, ZNF776, ZNF816, ZNF83, ZNF831, ZNF839, ZNF844, ZNF845, ZNF875, ZNF91, ZNFX1, ZSCAN18, ZSCAN26, ZWILCH, ZWINT
